Paper: PMC12568956
Gene lists read by software from the paper's tables and supplementary files (Rummagene). Names were converted to human gene symbols, whatever the organism studied; row order is not kept.

Column: 41598_2025_Article_21581.nxml-Table_2-Characteristics
Genes (6): LRIG2, ZCWPW1, PJVK, RBM43, PCMTD2, FAM227B
